Paper: PMC13586248 (part 1 of 2)
Source: Rummagene, which extracts columns of genes from supplementary tables. Genes are given as human symbols even where the study used another organism, and not in the table's order.

Column: 41598_2026_58977_MOESM1_ESM.pdf-0-Gene_Symbol
Genes (23): CAPZA2, CCAR1, COPS2, FUBP1, HDLBP, HSPA4, HSPB1, NDRG1, PBRM1, PLCG2, PPP1R12A, PSMC6, RBM39, SNRNP70, TARS1, TCP1, UBE2E1, UFM1, VEGFA, WSB1, WTAP, YWHAG, ZFR

Column: 41598_2026_58977_MOESM1_ESM.pdf-1-LUC7L2
Genes (26): ACBD3, CAPZA1, COPB2, DARS1, DDX17, DDX46, DNAJC2, DYNC1I2, EIF2A, FAM13A, LIMA1, LSM14A, MRPS5, NARS1, NOP58, PBX1, PCNP, PPP4R2, RBPMS, RNF145, ROCK2, SAT2, SEC63, SMARCA5, TFG, TM9SF3

Column: 41598_2026_58977_MOESM1_ESM.pdf-2-RBFOX2
Genes (27): ANKRD11, CBX5, ENAH, EXT1, FKBP10, HSPA9, LUC7L3, MAP4K4, MATR3, METAP2, MT-ND4L, NBEAL1, NEMF, NRDC, PAPOLA, PUM3, RAD21, RND3, ROCK1, SMYD3, SYAP1, TCF25, TMEM87A, UBE2E2, URI1, USP14, WBP11

Column: 41598_2026_58977_MOESM1_ESM.pdf-3-GNB1
Genes (27): ASAP1, BNIP3L, CHD1, DDX18, DDX24, EIF4G3, GOLM1, HIF1A, HNRNPH3, JUND, KDM1A, KMT2E, LARS1, PTPRA, RAB10, RSF1, SARS1, SCAF11, SMAP1, SMARCC1, SYF2, TCERG1, TCIM, TTC3, U2SURP, UBA2, UBE2K

Column: 41598_2026_58977_MOESM1_ESM.pdf-4-UBE3A
Genes (24): ANKRD12, APP, BPTF, CCND2, CEBPZ, CTNNA1, DHX36, EWSR1, GTF2I, HNRNPH1, IGF2BP3, MYO6, PCM1, PLOD2, PPP1CB, RBPJ, SENP6, SREK1, SRPK2, SVIL, TDG, WASF2, WDR43, ZNF644

Column: 41598_2026_58977_MOESM1_ESM.pdf-5-ZNF326
Genes (24): AKAP9, BAZ2B, BRD4, CDKN1C, ESF1, FAM133B, GOLGA4, H1-0, MAML2, MYH10, PAK2, PLEKHA5, PPP1R15A, RABL6, RERE, RRBP1, SCFD1, SRRM2, TAF1D, THOC2, TTC17, UBE2B, USP47, YME1L1

Column: 41598_2026_58977_MOESM1_ESM.pdf-6-CSNK2A1
Genes (26): ACIN1, ACTN4, ASH1L, BBX, CNOT2, CTNNB1, CUX1, FARP1, FXR1, GCC2, GLG1, GOLGB1, ILF3, KTN1, MEF2A, NAP1L4, NIPBL, P4HA1, PPP3CA, RFC1, SF1, SF3B1, SMC5, SREK1IP1, TAF7, TRA2A

Column: 41598_2026_58977_MOESM1_ESM.pdf-7-CEP57
Genes (27): ANKRD17, BDP1, BIRC6, BOD1L1, CLINT1, ID2, IGF2BP2, MACF1, MED13L, MNAT1, N4BP2L2, NF1, PHIP, PPP2R2A, PTBP2, RBM25, RBM26, RBM6, SAT1, SINHCAF, SPTBN1, SRRM1, TCF7L2, TRA2B, TUT4, VCAN, ZFAND3

Column: 41598_2026_58977_MOESM1_ESM.pdf-8-SPATS2L
Genes (26): ARID1B, ARID3A, ARID4B, DSP, EML4, FN1, FNBP4, FNDC3A, MBD5, NSD3, PHF3, PNISR, RAB1A, RNMT, SEC31A, SLC2A3, SMCHD1, SOX4, SRSF10, TAF15, TCF12, UTRN, YTHDC1, ZMYND8, ZNF207, ZNF638

Column: 41598_2026_58977_MOESM1_ESM.pdf-9-EPC1
Genes (27): AKAP13, ATRX, CCNL1, CD46, CHD2, DDIT4, DIAPH2, DST, KDM5B, MORF4L2, NKTR, PARD3, PKN2, PRP4K, QKI, SETD5, SLC38A2, SON, SPAG9, SSBP2, STAG1, TBL1X, TET1, USP34, USP9X, WDR45B, ZNF292

Column: 41598_2026_58977_MOESM1_ESM.pdf-10-FNBP1L
Genes (26): AFDN, AFF4, ATRNL1, CDH11, COLEC10, DYNC2I1, EDNRA, FUS, GATA3, GPI, GRIA4, IGFBP7, ITGA8, JMJD1C, LRP1B, MEIS2, PCDH9, PDE1A, PTN, RAD23B, RARRES2, RERG, RUNX1T1, SEMA5A, SRSF11, UNC5C

Column: 41598_2026_58977_MOESM1_ESM.pdf-11-CXCL12
Genes (27): C1R, CALD1, CDH13, CDK6, CYGB, GULP1, HIP1, IGDCC3, ITGA1, KLF12, LGALS1, LOXL2, LRFN5, OLFML3, PDGFRA, POSTN, RHOBTB3, SEMA3A, SEPTIN11, SGK1, SLC39A6, SNAI2, SOCS1, SVEP1, TGFBI, TPM1, ZEB2

Column: 41598_2026_58977_MOESM1_ESM.pdf-12-BST2
Genes (27): ANKS1A, COL5A2, CTSC, EVA1B, FREM1, GRK5, HAND2, IFI16, IL1R1, KIF26B, LITAF, LUM, MEIS1, MEST, NPW, PARM1, PCOLCE, PDE3A, PPIC, SLIT2, SPARC, STARD13, STOM, THSD7A, TRPS1, TSHZ2, TUBB6

Column: 41598_2026_58977_MOESM1_ESM.pdf-13-DCN
Genes (26): AAK1, BMPR2, CLMP, COL1A1, COL1A2, COL3A1, COL4A1, COL4A2, COL6A3, CTSB, DPP10, EMP3, FERMT2, FXYD6, GUCY1A2, HAS2, ID3, IL6ST, MAGED2, MYL9, NFKBIA, PTPRG, SDC2, SIPA1L2, TLE4, TUBA1A

Column: 41598_2026_58977_MOESM1_ESM.pdf-14-ITGAV
Genes (26): ADGRL2, ANTXR1, ANXA1, ATP2B1, CD99, COL14A1, DNAJC1, EFEMP2, GPC6, GPX8, IFITM1, IFITM2, LIMD2, LIMS1, MFGE8, OSMR, PLAGL1, PTPN1, RBMS3, SELENOM, SEPTIN7, SPON2, TIMP3, TMEM45A, TMEM98, UGCG

Column: 41598_2026_58977_MOESM1_ESM.pdf-15-COL6A1
Genes (27): ADI1, C11orf96, C1orf21, CKAP4, COL6A2, DLC1, FSTL1, HLA-A, IFITM3, IGFBP4, LDB2, LSAMP, MFAP4, NID1, OXR1, PDS5B, PEG10, PRSS23, S100A13, SCMH1, SERPINH1, SSBP4, STK3, TLN1, TNFRSF1A, TPM2, VIM

Column: 41598_2026_58977_MOESM1_ESM.pdf-16-COPS6
Genes (25): AP2M1, BASP1, CCDC88A, CD81, CEBPD, EID1, FBLN1, FHL2, JAK1, JUNB, MAP4, MFAP2, NR2F2, PLD3, PSME2, RAB13, RBP1, SERPING1, SFRP1, SH3BGRL, TCF4, TFPI, TPM4, TSPO, VCL

Column: 41598_2026_58977_MOESM1_ESM.pdf-17-TUBA1B
Genes (25): ARPC2, B2M, CALM2, CALU, DRAP1, EGFL7, IFT25, IGF2, LAPTM4A, MT-CYB, NAMPT, NICOL1, PARK7, PDIA6, PIEZO2, POMP, PTGR1, PTMS, PXDN, RABAC1, SOX5, STAT3, THBS1, TIMP1, TUSC3

Column: 41598_2026_58977_MOESM1_ESM.pdf-18-CNN3
Genes (26): AKAP12, ARID5B, BAMBI, BEX3, BZW1, CALR, CCN1, CD63, CFL1, DDX5, GNAS, GNG11, GYPC, HMGB1, ITGB1, MARCKS, MDK, MT-ATP6, MT-CO2, MT-CO3, MT-ND3, PDIA3, PSMA7, SFPQ, YWHAB, ZFP36L1

Column: 41598_2026_58977_MOESM1_ESM.pdf-19-DYNLL1
Genes (27): ACTB, ARHGAP42, ATP1B3, ATP5F1E, BCL7C, CALM1, CMTM6, CRABP2, DYNLT1, EIF4A1, FBLIM1, H2AJ, HSP90B1, IDI1, IKBIP, ITM2B, LEPROT, MT-ND4, PFN1, PPIB, PSMB3, RCN1, RPS7, RTN4, SERF2, SH3BGRL3, TTC28

Column: 41598_2026_58977_MOESM1_ESM.pdf-20-RHOC
Genes (25): ASH1L, CEP170, DNAJC15, DNAJC8, DNMT1, FCGRT, GNAI2, MLLT11, MORF4L1, MT-CO1, MT-ND5, NME4, OST4, POLR2L, PRDX5, PRRC2C, PSMD8, QPRT, RAP1B, SBF2, SMARCA1, SUB1, TJP1, TMEM165, VCP

Column: 41598_2026_58977_MOESM1_ESM.pdf-21-RBMS1
Genes (25): ACSL3, BANF1, CAP1, CHD4, DCTN3, FDPS, HACD3, HNRNPA2B1, HSPA5, MLF2, NDUFA13, NDUFB8, PIK3R1, PNRC1, PPIA, PSMA4, RBX1, RTL8C, SDCBP, SEPTIN2, SMC4, SRSF3, TAX1BP1, TNS3, ZFYVE16

Column: 41598_2026_58977_MOESM1_ESM.pdf-22-VPS28
Genes (25): ACAT2, ASCC3, ATOX1, CAMTA1, CCDC68, CHD9, DUT, HNRNPR, KDELR2, MLEC, MRFAP1, NDUFB2, NDUFS8, NFE2L2, NRP1, PALM2AKAP2, PLIN3, PSMC3, RAB2A, REXO2, RHOA, SH3GLB1, TMED9, UBB, ZC3H13

Column: 41598_2026_58977_MOESM1_ESM.pdf-23-ARHGDIA
Genes (23): AP2S1, ATRAID, COPS9, COX6C, GNG5, HMGA2, HNRNPDL, KRT10, MRPS6, MT-ND1, NAP1L1, NUCKS1, PSMD1, RAB34, RAC1, SEC13, SSR4, STMN1, SUPT16H, TCEAL9, TRAPPC1, TUBB, XRCC5

Column: 41598_2026_58977_MOESM1_ESM.pdf-24-CCND21
Genes (22): ARL3, CDK4, CSRP2, CYP51A1, DAD1, EIF3A, ESD, FADS1, HES1, KLF6, KLHL5, LAMB1, LAMTOR1, MTDH, MYL6, NDUFA11, NEDD8, PRKDC, RABEP1, RDX, TBCB, UBE2L3

Column: 41598_2026_58977_MOESM1_ESM.pdf-25-UQCRQ
Genes (24): ANAPC11, BACC1, BRK1, ERC1, ERH, FAAP20, GSTO1, HMGN2, HMGN3, HMGXB4, MICOS10, MTCH1, NDUFB3, NPC2, PHLDA1, PITPNB, PPP1CA, PRXL2A, SIVA1, SQLE, SRSF2, THRAP3, TMSB4X, TPST1

Column: 41598_2026_58977_MOESM1_ESM.pdf-26-ADAM10
Genes (25): ARF4, ARPC5, ATP6V0E1, BSG, CAPNS1, CAPZB, CYBA, FKBP3, GALNT1, GSTM3, GUK1, HNRNPAB, HNRNPM, HNRNPU, ILF2, MCRIP1, MICOS13, NASP, PDCD5, PSMA6, PSMB6, PSMD7, TENT5A, VEGFB, XRN2

Column: 41598_2026_58977_MOESM1_ESM.pdf-27-GABARAP
Genes (22): ABCF1, ATP5MJ, ATP5PD, CMTM3, COX8A, CSNK1A1, DLG1, FDFT1, GNG10, KHDRBS1, MRPL41, NDUFB10, NDUFB6, NDUFC2, NDUFS6, RWDD1, SPIDR, SREBF2, SSU72, SUMO1, TRMT10C, VMP1

Column: 41598_2026_58977_MOESM1_ESM.pdf-28-KRTCAP2
Genes (23): ACBD6, ADRM1, ATXN10, GNB2, H2AZ1, H2AZ2, HP1BP3, MAGED1, MAP4K5, MTPN, MYDGF, NDUFA12, POLR2G, PPP4C, PTP4A2, PTPRK, RALY, RBM3, SELENOW, SNRPG, TMEM50A, TPM3, UQCC2

Column: 41598_2026_58977_MOESM1_ESM.pdf-29-MACF11
Genes (24): ACAP2, ARPC5L, ATP5F1D, ATP5MF, BAZ1B, BBLN, CALM3, CDC42, COPB1, COPE, EIF3K, EIF5A, GTF2A2, MRPS21, MYO1B, NDUFA6, NREP, PKIB, PLEKHO1, PSMC5, RBBP7, RPL26L1, SF3B5, TMBIM6

Column: 41598_2026_58977_MOESM1_ESM.pdf-30-PSMB7
Genes (20): ACTR2, ARL2, ATP6V0C, C1D, CYCS, FHIT, FIS1, IER3IP1, KIF2A, KPNB1, LRPAP1, OSBPL8, PFDN2, PSMC1, PSME1, SELENOS, SPCS1, TRMT112, UBE2V1, USP16

Column: 41598_2026_58977_MOESM1_ESM.pdf-31-RAB7A
Genes (19): ARCN1, ARL6IP4, ATP5MC1, ATP6V1F, AURKAIP1, BLOC1S1, C12orf57, ELOC, HDGFL3, NDUFB1, NDUFB7, NECTIN2, PDCD6, PRDX4, PSMB2, PSMD11, PUF60, SNX3, TMEM14C

Column: 41598_2026_58977_MOESM1_ESM.pdf-32-CEBPB
Genes (24): ALYREF, ARL6IP5, DNAJC7, FKBP8, GJA1, GTPBP4, LMAN2, MANF, MDH1, METTL9, NAA38, NBDY, NSRP1, PARP1, PJA2, POLR2E, POLR2J, RBIS, RPN1, SERPINB6, TMCO1, TUBB4B, UBE2N, ZNF428

Column: 41598_2026_58977_MOESM1_ESM.pdf-33-EWSR11
Genes (26): CBX1, COA1, DDX1, DGUOK, EIF3G, ERLEC1, MIER1, MRPL47, MYADM, PFDN1, PPP2CA, PSENEN, PSMA5, PTOV1, RBM4, REST, SBDS, SLC39A7, SMIM7, SPCS3, SRSF4, STMP1, TCEAL8, TMBIM4, TNRC6B, TRAPPC5

Column: 41598_2026_58977_MOESM1_ESM.pdf-34-MAGOH
Genes (24): CNN2, DNTTIP2, DPYSL2, ERGIC3, FABP5, H1-2, H3-3A, H4C3, HNRNPA1, LDHB, LSM8, MAP2K2, MED4, MIF, NDUFS3, PDIA4, PET100, PTMA, SELENOF, SET, SVBP, TMEM147, TXN2, YBX1

Column: 41598_2026_58977_MOESM1_ESM.pdf-35-NPM1
Genes (23): ENO1, GAPDH, HMGA1, HMGN1, NDUFS5, NUCLEOLIN, ODC1, RAN, RPL18A, RPL19, RPL21, RPL35, RPL6, RPL8, RPLP0, RPLP1, RPS10, RPS13, RPS2, RPS8, RPSA, TPI1, YWHAE

Column: 41598_2026_58977_MOESM1_ESM.pdf-36-RPS12
Genes (27): DEK, EEF1B2, ELOB, GSTP1, HINT1, HMGB3, HNRNPA3, HNRNPC, HNRNPD, LDHA, NACA, PRDX2, RPL13, RPL15, RPL24, RPL35A, RPL5, RPS15, RPS15A, RPS23, RPS24, RPS25, RPS26, RPS3A, SNRPD2, SUMO2, TUBB1

Column: 41598_2026_58977_MOESM1_ESM.pdf-37-RPL14
Genes (21): AIMP1, ATP5MC2, CDC5L, COXFA4, DNAJC21, NME2, RAB14, RACK1, RANBP1, RPL10A, RPL17, RPL18, RPL30, RPL36A, RPL4, RPL7A, RPS14, RPS16, RPS20, SERBP1, SRP14

Column: 41598_2026_58977_MOESM1_ESM.pdf-39-COPZ1
Genes (16): ACTG1, COX7C, DSTN, G3BP1, HSBP1, HSP90AB1, IDH2, LARP7, NDUFV3, PBDC1, PSIP1, SERP1, SLTM, SMIM26, SNW1, UFC1

Column: 41598_2026_58977_MOESM1_ESM.pdf-40-FUBP11
Genes (15): AKR1A1, APRT, COX4I1, CPNE1, EBPL, EIF6, LTAP1, MRPL43, PRDX3, RALBP1, RPL22L1, SPAG7, UBA52, VPS35, ZNF706

Column: 41598_2026_58977_MOESM1_ESM.pdf-41-NDUFA5
Genes (15): ACOT13, ALKBH7, CBX3, CENPV, EPRS1, MRPL22, MRPL33, MRPS24, NDUFB5, OAZ1, POLR2H, SLC25A3, TMEM167A, TMEM230, TUBA1C

Column: 41598_2026_58977_MOESM1_ESM.pdf-42-UBA21
Genes (19): ANP32E, ARPC1A, ARPC4, CHMP2A, CIAO2B, COX7A2L, EIF4H, G3BP2, GTF3C6, LAMTOR5, MPST, PEBP1, RAD23A, RBM41, RHEB, SDHC, STAU1, SUPT4H1, UBE2R2

Column: 41598_2026_58977_MOESM1_ESM.pdf-43-PAPOLA1
Genes (18): CCNG1, EIF3I, EIF3L, EIF4B, FAM204A, H1-10, KLF3, MRPL14, NDUFB9, NIFK, PAIP2, PNRC2, SYNCRIP, TRAPPC11, TSPAN6, UBE2I, UQCRH, UXT

Column: 41598_2026_58977_MOESM1_ESM.pdf-44-SCAND1
Genes (17): ATP5MG, ATP5PB, COA4, CYC1, DDX3X, GABARAPL2, PGLS, PHB1, POLR2F, RNPS1, SF3B2, SKP1, SSBP1, TMA7, TMEM14B, UPF3A, ZCRB1

Column: 41598_2026_58977_MOESM1_ESM.pdf-45-MRPS15
Genes (14): DDX51, EMC6, ENY2, HSPE1, IK, LAMTOR4, MAGOH, MDH2, NOP10, PSMB4, RAB11A, SELENOH, TALDO1, TXNL1

Column: 41598_2026_58977_MOESM1_ESM.pdf-46-GSPT1
Genes (20): ANP32B, CLNS1A, CWC15, EIF2S2, EIF3J, GARS1, GHITM, GLO1, IMPDH2, LSM4, MED28, RCN2, RPL7L1, SARNP, SNRPB, SNRPD1, SSB, TAF10, TOMM22, YWHAZ

Column: 41598_2026_58977_MOESM1_ESM.pdf-47-METTL91
Genes (14): ACP1, ATP5PO, BTF3L4, CSNK2B, DENR, ECHS1, EEF1D, HNRNPA0, MACROH2A1, METTL26, RALA, ST13, U2AF1, WFDC2

Column: 41598_2026_58977_MOESM1_ESM.pdf-48-ELOC1
Genes (17): ANP32A, BUD31, CCT2, CIRBP, MRPS18C, NDUFA2, NONO, PFDN5, PPP1CC, PRMT1, SEC61G, SMARCB1, SMDT1, SNRPD3, SUGT1, TFAM, YWHAQ

Column: 41598_2026_58977_MOESM1_ESM.pdf-49-MZT2A
Genes (17): ATP5PF, CDV3, DDT, HNRNPF, JPT1, MRPL3, NME1, PCBP1, PDAP1, PGK1, PHB2, RNF5, SF3B6, SNRPN, TOMM5, UBE2D2, UQCRB

Column: 41598_2026_58977_MOESM1_ESM.pdf-50-OLA1
Genes (14): ANAPC16, C11orf58, CCT7, COX5B, COX7B, EIF5, MRPL21, PSMA1, PSMD4, RSL24D1, RTRAF, SAP18, TCP11, UBL5

Column: 41598_2026_58977_MOESM1_ESM.pdf-51-SRSF5
Genes (20): COX5A, COX7A2, DDAH2, DYNLRB1, EIF3M, EIF4EBP1, GLRX5, HNRNPK, LSM5, PAIP1, PHGDH, POLR2I, POLR2J, PSMA2, ROMO1, SRP9, STOML2, TMEM258, WDR83OS, ZC3H15

Column: 41598_2026_58977_MOESM1_ESM.pdf-52-CCT5
Genes (19): ATF4, ATP5F1A, ATP5IF1, COX6B1, CUTA, EIF1AX, EIF3H, GPX4, MRPL57, MYL6B, NAA80, NDUFB4, PAICS, RBM8A, RPAIN, SEM1, SOD1, TIMM8B, XRCC6

Column: 41598_2026_58977_MOESM1_ESM.pdf-53-BOD1
Genes (16): ATP5F1C, CCNB1IP1, CCT4, CCT6A, EIF5A, GDI2, MRPL52, PA2G4, RBM17, RSL1D1, RTF1, STRAP, TIMM13, TXNDC17, TXNL4A, UQCR11

Column: 41598_2026_58977_MOESM1_ESM.pdf-54-MORF4L11
Genes (21): APEX1, ATP6V1G1, C1QBP, CCNI, DIO3, EGFL6, GADD45GIP1, IL1B, NDUFB11, NDUFC1, NDUFV2, PLN, PROK1, PSMB1, PSMB5, RBBP4, RBMX, SMARCE1, SNRPC, SRP19, TOMM6

Column: 41598_2026_58977_MOESM1_ESM.pdf-55-TFPI2
Genes (26): ABCA8, ANGPTL6, BDKRB1, CCL2, COLEC11, FAP, FGF7, GLIPR1, GPR183, HGF, HOPX, HTRA3, IGFBP3, IL33R, MME, PAPPA, PDPN, PID1, PLAU, PRR16, PTGDS, PTGS2, SERPINE2, SYT4, TMEM158, TNFAIP6

Column: 41598_2026_58977_MOESM1_ESM.pdf-56-SLC7A2
Genes (16): ADAMTS1, ANK3, CCDC102B, CCDC71L, COL5A1, CTSL, GLIPR2, GNG2, GPBAR1, IER3, KCNE4, KDR, MT2A, NID2, SLC12A8, TGFBR3

Column: 41598_2026_58977_MOESM1_ESM.pdf-57-COL6A21
Genes (18): ABCC4, CTHRC1, DLK1, DMKN, ECM1, EMILIN1, LOX, MARCHF3, NR2F1, PLAT, PRICKLE2, PSD3, RAB31, RCN3, SNX10, TDO2, TRPC4, UGT2B7

Column: 41598_2026_58977_MOESM1_ESM.pdf-58-STXBP5
Genes (18): ADAM12, CCDC80, CCN4, CHSY1, CRYBG3, FBN1, GBP2, HEG1, IGFBP5, KCND2, LINGO2, MANBA, MASP1, NNMT, PDGFRB, PKIA, ST3GAL1, STC1

Column: 41598_2026_58977_MOESM1_ESM.pdf-60-IGF21
Genes (17): AHR, CLIP2, DUSP1, EPAS1, EPS8, FKBP11, HLA-B, LURAP1L, MCC, METRNL, NFKB1, PDE4D, SGIP1, SOCS3, TGFB1, TIPARP, ZBTB38

Column: 41598_2026_58977_MOESM1_ESM.pdf-62-VCAN1
Genes (16): A1BG, ATP13A3, CDKAL1, CTSD, ETS2, FAM114A1, FKBP14, FNDC3B, MICU3, P3H1, RHBDD2, SERPINE1, SMAD3, TANC1, TBX3, TFPI

Column: 41598_2026_58977_MOESM1_ESM.pdf-63-BASP11
Genes (17): AGPAT4, BACH1, CD59, ELL2, FKBP7, FNBP1, GPX7, LMNA, MAGI2, MTHFD1L, NCOA7, PKIG, PLD1, RAB9A, TNIK, TSPO, ZYX

Column: 41598_2026_58977_MOESM1_ESM.pdf-64-NR4A1
Genes (16): APOE, CITED2, CPNE8, CREM, ETS1, EVI5, FHL3, FOS, FXYD5, P4HA2, PPIF, RHOU, SEC24D, SMIM3, SULF2, TSC22D3

Column: 41598_2026_58977_MOESM1_ESM.pdf-69-HLA-E
Genes (18): C1orf122, CDH2, COPS8, FAM50A, FTL, GINM1, GNAI1, GRN, LDLR, MAP1LC3B, MSANTD3, MYH9, MYO10, NUCB1, SAR1A, SEPTIN9, TANK, YBX3

Column: 41598_2026_58977_MOESM1_ESM.pdf-74-MALAT11
Genes (15): EEA1, FKBP1A, FNIP1, GLUL, GOLGA2, LPP, LRRFIP1, MPG, NUP58, PMM2, PON2, PSMD14, SIK3, UGGT2, VPS13B

Column: 41598_2026_58977_MOESM1_ESM.pdf-76-MAGED11
Genes (15): AGFG1, ATF3, BTG3, CBLB, HSPA8, ITCH, LY6E, PDE8A, PDLIM2, SEC62, SENP5, SSR3, TAX1BP3, TGFBR2, ZSWIM6

Column: 41598_2026_58977_MOESM1_ESM.pdf-81-GNB22
Genes (22): ALCAM, ANKRD1, ARL1, CADM1, CD151, CDC42EP3, CNTNAP2, COL2A1, CPE, EIF4A3, ERCC1, EXOC6B, HOXB2, MAPK1IP1L, NOVA1, NRXN3, SOX2, TAF9, TMED2, TNFRSF12A, TSC22D1, TSPAN13

Column: 41598_2026_58977_MOESM1_ESM.pdf-82-SFRP11
Genes (20): CCDC34, CCN2, CDK14, CLDN6, CMTM8, COTL1, FRMD4A, IGFBP2, MACROH2A2, PAWR, PCDHGA12, PFN2, PLK2, PRTG, PSAT1, RTN3, SDK1, SEC14L1, SHMT2, SOX11

Column: 41598_2026_58977_MOESM1_ESM.pdf-104-GPRC5A
Genes (26): ANG, C19orf33, CALML4, CKB, EPS8L3, F2RL1, FXYD3, GALNT3, HAVCR1, HKDC1, JAML, LAMC2, LCN15, LCP1, LGALS3, MPZL2, RHOF, RNASE4, S100A10, S100A16, S100A6, S100P, SLC51A, TFF1, TMEM92, TTR

Column: 41598_2026_58977_MOESM1_ESM.pdf-105-CLDN4
Genes (24): AGPAT2, AKAP7, APOBEC3C, CD9, CLDN1, CLDN7, ELF3, F2, FABP1, GLRX, HEPH, HIGD1A, IL32, ITGA6, LGI4, LMO7, MMP1, PHLDA2, S100A4, SPOCK2, TINAGL1, TM4SF1, VIL1, VTN

Column: 41598_2026_58977_MOESM1_ESM.pdf-106-TMBIM1
Genes (25): AGR3, ANXA3, ANXA4, APOA1, EDN1, EFNA1, EGLN3, ETHE1, GDF15, GOLT1A, GSN, KLF5, MRPS26, NOSTRIN, PRSS22, PRSS8, PVR, SERPINB1, SPINK1, SPINT1, TDP2, TM4SF4, TMEM37, USP53, ZFAND2A

Column: 41598_2026_58977_MOESM1_ESM.pdf-107-SH3YL1
Genes (26): AGR2, APOM, ARL4C, ASGR2, ATP1B1, BCL10, CAMK2N1, CAPG, DNAJB1, DUSP5, EEPD1, FGB, HPN, KRT18, KRT8, MTTP, OPTN, PFKFB3, PPARG, RAB3B, RHPN2, RNF128, SORL1, THRB, TMEM176A, TRNP1

Column: 41598_2026_58977_MOESM1_ESM.pdf-108-A1CF
Genes (22): ANXA2, BAIAP2L1, BMP2, CDH1, CDX2, CHMP2B, ERBB3, EZR, FLNB, GADD45A, HDHD3, HK2, HSBP1L1, MYOF, PAG1, PARD6B, PLP2, RAB11FIP1, RAB25, SELENOP, STX3, TOX3

Column: 41598_2026_58977_MOESM1_ESM.pdf-109-SAT11
Genes (22): AIG1, ARHGAP18, ARSL, ATE1, BCL2L1, BHLHE40, C12orf75, CGN, CIB1, DSG2, F11R, HSPA1B, KIF13B, NET1, PLEKHA1, RBM47, RIN2, RIOK3, SLC20A1, SORBS1, TACC2, TNFRSF21

Column: 41598_2026_58977_MOESM1_ESM.pdf-110-PPP1R14A
Genes (25): ACAA1, ADM, AHNAK, CD2AP, DCDC2, JUP, KIF22, LLGL2, LSR, NDFIP2, PAK1, PDLIM4, PHKA2, POLD4, SDC4, SLC19A3, SLC20A2, SLC2A11, SLC7A11, SNTB1, SQSTM1, STX7, TJP2, TNFRSF10B, XRCC4

Column: 41598_2026_58977_MOESM1_ESM.pdf-111-VASP
Genes (20): APLP2, CARMIL1, CHN2, CYSTM1, DYNLT3, ESYT2, FLRT3, GRB10, GUSB, MAP7, MGST2, MYO1E, NQO1, PFKP, RIT1, S100A11, SERINC5, STARD10, TMEM176B, UGP2

Column: 41598_2026_58977_MOESM1_ESM.pdf-112-ANXA11
Genes (20): ACAA2, ANKRD13A, ARL4A, CCDC183, CD24, DERA, ERC2, GPRC5C, LMBRD1, MAL2, MAZ, MCU, NHERF1, PDLIM1, PRELID2, PTBP3, SNX25, TMEM141, TMEM256, TSC22D2

Column: 41598_2026_58977_MOESM1_ESM.pdf-113-LAMC1
Genes (22): ADGRG6, ARLN, ATP8B1, BTG2, CAMK2D, CP, FAM107B, FTL, GALE, IGBP1, JUN, LMO4, NEDD4L, PATJ, RALGPS2, RNF19A, SLC25A24, SLC35D2, SLC44A1, TACC1, VAMP8, ZNF581
